Paper: PMC7300205
Source: Rummagene, which extracts columns of genes from supplementary tables. Genes are given as human symbols even where the study used another organism, and not in the table's order.

Column: Table_1.XLSX-Arkusz4-Gene
Caption: genes of microtubule architecture and function with the high fold change (>2) of expression (**Supplementary Table S1**)  Click here for additional data file
Genes (20): DCLK1 DCLK2 DNM1 DNM1L DNM2 DNM3 KIF5A KIF5B KIF5C MAP2 MAP6 TUBA1A TUBA1B TUBB TUBB2A TUBB2B TUBB3 TUBB4B TUBB6 TUBGCP6
